Paper: PMC11413380
Source: Rummagene, which extracts columns of genes from supplementary tables. Genes are given as human symbols even where the study used another organism, and not in the table's order.

Column: GHFBB-17-225.nxml-Table_3-marker
Genes (18): SST, MGMT, PCDH10, NDRG4, SFRP1, NEUROG1, PDE10A, VIM, RUNX3, SEPTIN9, SYNE1, SHISA3, BMP3, RASSF1, SFRP2, JAM3, FOXE1, GATA5
